Paper: PMC4703879
Source: Rummagene, which extracts columns of genes from supplementary tables. Genes are given as human symbols even where the study used another organism, and not in the table's order.

Column: ncomms10283-s2.xlsx-Sheet1-Unnamed_11
Caption: Supplementary InformationPutative regions identified to be under domestication sweeps
Genes (130): ABHD4 AGO2 ALDH1L2 ANKH ANKRD34C AP1M1 ASAP1 ASB3 ASCL4 ASPSCR1 ATG101 BMI1 BPGM BPIFC CAND2 CCDC141 CCN4 CCT3 CD46 CHST4 CINP COMMD5 CPSF1 DAD1 DLGAP5 EEF1D EFR3A EXOC4 FAM135B FAM53B FCRL4 FHOD3 GFUS GGCT GPIHBP1 GSDMD GZMK HMGN1 KHDRBS3 KRT40 KRTAP3-1 KRTAP3-3 LEUTX LMNB2 LRRC37A LRRC45 LTO1 LY6D LY6E LY6H LY6K MBIP MCRIP2 MIS18BP1 MROH1 MROH6 MRRF MYC NAPRT NR4A1 NSUN6 NUDT22 NWD1 OC90 OSTC PBRM1 PDIA5 PHF20L1 PIGN PSCA PSMD3 PTK2 PUF60 PYCR3 RELCH RHBDL1 RHOD RHPN1 RPA2 SACK1H SEC13 SLC18B1 SLC39A4 SLC45A4 SLC67A2 SLURP1 SMG5 SMPDL3B SNX16 SPATA22 SRRM1 ST3GAL1 ST6GALNAC3 STAM STK17B SUMF1 TANGO6 TIGD5 TIMM13 TMED3 TMEM236 TMEM38A TMEM40 TMEM79 TONSL TOP1MT TPGS2 TPX2 TRPV3 TTK TTLL1 UBL3 UBTD2 VPS13C VPS28 VSTM5 WDR90 WFIKKN1 WIPF3 XKR8 ZC3H3 ZFAT ZFTRAF1 ZMAT4 ZNF208 ZNF23 ZNF34 ZNF623 ZNF639 ZNF7
